Gene lists read by software from the paper's tables and supplementary files (Rummagene). Names were converted to human gene symbols, whatever the organism studied; row order is not kept.

Genes (11): SHCBP1, SPC25, DLGAP5, BRCA1, CDK1, CCNA2, KIF11, SACK1D, KIF23, PCLAF, CCNB1
Column: main.nxml-Table_1-Gene

Paper: PMC12182303
